Source: Rummagene, which extracts columns of genes from supplementary tables. Genes are given as human symbols even where the study used another organism, and not in the table's order.

Genes (24): ASXL1, BCOR, CCND3, CEBPA, DNMT3A, FILIP1, GATA2, GATA3, GRIK2, IDH2, JAK2, LRRCC1, MTA2, NPM1, PTPN11, PUF60, RUNX1, SMC3, SRSF2, TET2, TEX15, TP53, WT1, ZFHX4
Column: 277_2023_Article_5442.nxml--Mutated_gene
Caption: to gene expression data from 399 patients in the BeatAML cohort [29]. It predicted 2**4**  Multiple linear regression of 27 mutated AML genes associated with gene expression–predicted ONV+DAC response in BeatAML (n = 399)SRSF2GATA3PUF60SMC3MTA2TEX15RUNX1ASXL1DNMT3AWT1FLT3 (ITD)TP53JAK2FLT3 (TKD)IDH2PTPN11TET2BCORCEBPALRRCC1CCND3GATA2NPM1FILIP1PML-RARAGRIK2ZFHX4

Paper: PMC10567832
